Paper: PMC6138672
Gene lists read by software from the paper's tables and supplementary files (Rummagene). Names were converted to human gene symbols, whatever the organism studied; row order is not kept.

Column: 41467_2018_6188_MOESM6_ESM.xlsx-Sheet_1-Unnamed_1
Caption: After Sec61 depletion, we quantitatively characterized 7212 ± **3**  Supplementary Data 3
Genes (453): ITPRID2, NCEH1, ZBTB38, PFKFB3, HSPA13, NARF, MYH11, CNNM3, TPBG, GAA, PDZD11, MANF, SCD, HSP90B1, FNDC3B, TMTC3, FGF2, MARCKSL1, LDLR, ITGA6, STAT3, NT5DC3, VKORC1L1, COL5A1, KIFC3, HDAC4, CIRSR, CHAMP1, CTSZ, GGH, CLIP2, CDCA5, ZMYM2, RCN2, ERAP1, ITGB5, APP, CALU, MOSPD2, TMEM165, MNAT1, NUCB1, ZNF629, LARP1B, SPCS2, TARBP2, COX19, FKBP14, AGFG1, CD58, TXNDC5, EIF4EBP2, YY1, AK4, PHF3, TOR1B, BST2, BTD, DAG1, ABL2, SAPCD2, CCDC134, SIL1, TMEM38B, P4HB, GOLM1, TMED9, MAX, TM9SF2, PDIA3, PCDH7, H1-10, CTSC, PBXIP1, TUSC1, NRAS, PON2, FBN1, SUMF1, SELENOF, PRDX4, FSTL4, BOD1L1, AXL, LPL, DBNL, BPHL, HLA-A, CDC50A, MTDH, ARSA, CTSA, RREB1, RAB5A, FKBP2, ANKZF1, FADS2, UGGT1, SLC39A9, BPNT2, COL12A1, PIGG, ITGA5, MRPL17, CNPY4, CHCHD6, TMEM256, CANX, FRAS1, PDIA6, BUB1, HDHD2, ARHGAP18, IDH2, PDIA5, MLEC, SUN2, PTGFRN, SFXN1, TMED2, ANPEP, ERGIC1, UBE2C, SRGAP1, STAT2, HEXB, KIF1B, FKBP9, ITFG1, GNS, SCARB1, IFI44, SS18L1, DDOST, CRELD1, MESD, SLC16A3, HSPA5, ANO6, MAN1B1, CPM, RNASET2, MIA3, PTK7, PTPRF, SPCS3, PLOD1, PATL1, AACS, CEP41, BMP1, COA4, ERLEC1, AGRN, RBM15B, TMED5, STX6, CDH13, H2BC26, DNMT1, SLC39A10, EMC7, HDDC2, C5orf15, PDIA4, CD44, HBS1L, FKBP11, FSTL1, COA6, PEPD, HSDL1, CHMP4A, PCBP2, PLOD2, BECN1, SLC12A4, GLB1, PTPRK, AKT1S1, B3GAT3, ZNF24, PACS1, ERMP1, MYC, CLU, MUC1, SLC25A40, TMED4, DNAJC10, CD99, DLGAP4, PPHLN1, TRMT10A, TATDN3, LDHA, MOV10, MGAT2, CUX1, PDCD2, TMBIM6, SEC14L1, SMOC1, PLD3, DARS1, LRPAP1, SLC7A2, ABHD12, NDUFV3, CDKAL1, ZCCHC10, LEMD3, NDUFA8, QKI, ERLIN2, NDUFS6, GPX8, IGF1R, NHLRC2, NDRG1, SNAP23, MOGS, MGAT1, PRPS2, ECE1, PRKCA, CD46, IFITM3, UBLCP1, SLC12A2, FAM107B, TMX3, DOCK7, LRP1, CKAP4, GLRX, ASAH1, DDX60, ENG, DNAJC1, MRPS18B, SCPEP1, TAPBP, HYOU1, YIF1A, PCSK9, CLGN, TXNDC12, COLGALT1, AMIGO2, TOR1AIP2, MVP, WLS, TM9SF3, CD55, SUMF2, CA9, IL6ST, P4HA2, GOLIM4, ERGIC3, COX20, MAN2B1, PTPRJ, ERLIN1, SFSWAP, GNG11, RPL35A, PAPOLA, FAM114A2, COL7A1, LGMN, P4HA1, TFRC, SLC2A1, SGSH, AUH, SUDS3, DAXX, PXDN, DARS2, PRKCSH, CXADR, NDUFAF1, CANT1, PRORP, CHID1, ALDOC, ZMYND11, HEXA, GALNT2, CTNNB1, PAX6, TYK2, ERO1A, HMGA1, CTSL, P3H4, PFDN4, ERP44, P3H2, POLA1, MINPP1, GALNT1, PMS1, LAMC1, HLA-B, GGPS1, RCN1, ATP13A1, ITGAV, ABCC3, AEBP2, PTGS2, ADPGK, HS2ST1, BAG5, FHL1, ADAM10, CXCR4, RFX5, MET, ATP11C, CEBPB, EXT2, LAMB1, FSCN1, GLRX2, MTCL2, MRPL30, TXNDC15, HTRA1, STXBP4, TOR4A, SEC61B, MAZ, ZNF106, KIAA0319L, LRP8, MPZL1, HTRA2, ACP2, P4HTM, LAMA5, FKBP7, CACNA2D1, LAMP2, GBA1, PLXDC2, F11R, GOLM2, CGGBP1, ERP29, DUS1L, PIK3C2A, GPC1, R3HDM1, TOR1AIP1, ANTXR1, UGT8, ZNF503, ASPH, ITPR3, DNAJB12, PPDPF, PAK1IP1, PCCB, SERPINE2, TESC, GPRC5A, PLA2G15, DNAJC3, UGGT2, DCAF16, TP53I3, CLPTM1, TMED10, SCO2, MRE11, GLA, MRPS17, MED28, CRELD2, ELF2, CLPTM1L, GGCX, B4GALT1, TMEM43, PIK3R2, IRF2BP2, ZC2HC1A, SEC11A, NAA50, POGLUT3, CLIC3, NDUFS3, SDF2L1, QSOX2, CCDC127, CGREF1, GPR180, LMAN1, CDK9, MYDGF, KIAA2013, CHMP1B, HSPG2, TMA7, SLC30A1, FAR1, UBE4B, CRTAP, DUSP23, SGPP1, UBQLN4, PPT1, IP6K1, IGSF3, CD70, FKBP10, DNAJB11, COL4A2, GEMIN6, STEAP3, TOR3A, SDF4, FAT1, PLOD3, EGFR, NUP210, NT5E, IKBIP, GANAB, CTSB, IGFBP7, FAM234A, WIPF2, SLC20A2, POFUT1, RAD50, ZNF184, PVR, SDF2, CLN5, NEU1, TEPSIN, LNPEP, EOGT, SERPINH1, NCOR2, PPIC, SEL1L, MRPL53

Column: 41467_2018_6188_MOESM10_ESM.xlsx-Sheet_1-Gene
Caption: the positively affected proteins (Fig. 1d, f, Supplementary Fig. 1c, f, Supplementary Data 6, **7**)  Supplementary Data 7
Genes (972): AQR, SAPCD2, ASPH, P4HB, GLA, EGFR, JMJD6, QKI, PRXL2A, ITGAV, PCBD1, RAB1B, CRIP2, SUDS3, COX7A2L, PAXBP1, GGCX, CRTAP, EIF3F, HSPA5, SLC25A12, DUSP23, POLR2H, RPL35A, HSBP1, NEK7, SLC12A2, MRPS21, ERC1, HSPA1A, ARFGEF2, EDC3, AKT1S1, CDKN2AIP, ERLEC1, FNTB, TMED4, SLC27A2, TSR1, METTL16, NAPG, HSPA13, EPDR1, MESD, HEXA, GLT8D1, TMEM38B, PPHLN1, TP53RK, ROCK1, HADH, TMSB10, TPP1, PSIP1, TMED9, HEXIM1, C19orf47, BRIX1, HYOU1, MYC, ZFYVE21, TBC1D13, TUBB8, CEP41, CDK16, DAB2, C5orf15, PTPMT1, PLOD3, PAPOLA, TFRC, MNAT1, TMEM223, PCGF1, PRPF6, B3GAT3, CIC, TMED10, MRE11, DGUOK, NUCKS1, ATXN2L, HTRA1, LDAH, MGAT1, LAGE3, DMAC1, MTPN, ANXA3, VPS26C, SRGAP1, SLC43A3, MAP2K3, TXNDC5, COLGALT1, CDC16, AGPS, SDF2L1, ASAH1, PEA15, EYA3, SFSWAP, SAMD9, LGALS3BP, NHSL3, UGGT2, CLN5, AKAP12, C8orf82, ARHGDIA, MOGS, ERCC3, RCN2, MVP, METTL1, ADAM10, CCDC22, SURF4, SUGP1, POFUT1, SRP54, ITGA5, LAMB1, AARS1, FNDC3B, HSP90B1, ALG5, PPDPF, BCKDHB, COMMD1, ATP6V0A1, PTPRK, ITGA1, ANP32B, NAGK, GAA, MUC1, CANT1, NUP88, CD2AP, IFIT5, COXFA4, MYCBP2, LMNB2, LACTB, PDZD11, SPCS3, RBM15B, FSTL4, CTBP1, R3HDM1, SLC39A10, CLGN, UBR1, ELP1, ECE1, MLEC, PRORP, PATL1, SDF2, NDUFV3, GGH, TUSC3, MYO1C, UTRN, TMTC3, GLRX, DCP1A, TOR1AIP2, RCN1, CHCHD6, USE1, VPS33A, CCN1, CAMK2G, AAMP, SCO2, FRAS1, DOCK7, RAD50, MOSPD2, CALU, NUDT15, GCDH, DCAF16, WNT5A, PEAK1, RXRB, CLPTM1, UNC13D, GRB2, SH3GL2, CREG1, DAGLB, ALDOC, LNPEP, MAGT1, PDIA4, DUS1L, CWC15, L2HGDH, FKBP7, GLS, CCDC12, PFN2, FN1, RBM19, PSAT1, LYPLA1, GPX1, RNPEP, YWHAZ, BNIP2, DNAJC3, BUD23, CPM, NUP210, MSH6, ARSA, COA6, ITGB5, NCEH1, RAB10, FKBP14, MIA3, VPS37B, ERMP1, DNAJB11, FKBP10, PTGS2, THUMPD1, IPO4, PTGES, STXBP1, STK11IP, MTHFD1L, TJP2, POLA1, LMAN2, BAG3, DARS1, ANPEP, SEC61B, SGSH, ZNF184, GLRX2, TMED2, CUTA, H1-4, PLXDC2, CTNNB1, PACS1, DHRS7, RACGAP1, MPZL1, KPNA3, VKORC1L1, PHIP, CLIC3, CORO1C, GPC1, PTMA, FSCN1, SKP1, SERPINE2, CRIP1, BOD1L1, CRELD1, CXADR, SLC12A4, TMED5, CCDC137, KIF2A, NDRG1, STAT2, TLN2, LAMA5, OCRL, MAT2B, RNASET2, FNBP1, HSP90AB1, CDH13, COL12A1, P4HA2, GID8, AEBP2, GGPS1, MRPL17, ERGIC1, UBE4A, NT5DC3, EIF2AK2, GLTP, PTK7, CCNB1, TUBB6, GET4, ABRAXAS1, ANTXR1, STOM, ABHD12, TAPBP, PEG10, MYL12B, TM9SF3, MINPP1, IDH2, CCDC90B, CGREF1, MCMBP, SYNPO, FAR1, ANKZF1, STXBP4, DDX56, CD70, TOR1AIP1, GOLGA4, IGF1R, TMEM165, CAV2, MPHOSPH8, ADPGK, EEF1D, ROCK2, CXCR4, SQLE, ADK, SEC24A, ELF2, UBQLN4, ATP5F1B, CDK9, CARS2, WNK1, NDUFS6, FMR1, ZNF106, THOC6, GFM1, FTL, CANX, RP2, DHX33, DLGAP4, ACBD3, LAMP2, FGF2, ZNF629, RANBP6, PIK3C2A, BASP1, MCM7, DPF2, TOR4A, SGPP1, TP53I3, RHOB, HDHD2, CIRSR, CTSZ, PVR, ATXN10, HM13, TEFM, PUM2, COL7A1, NAPA, PPP1R12A, ATP6V1E1, FERMT2, CD55, KIF23, PPP2R5D, LARP1B, HBS1L, BAG5, CNNM3, FBN1, WDR11, SND1, CHMP1B, ANO6, GPRC5A, DDRGK1, SDF4, SEC23B, CEBPB, UBE2O, NME3, CCDC127, TNS3, CTSL, PRKCA, BCL2L13, CCDC134, HS2ST1, SLC16A3, HMGA1, PALS1, HDGFL2, ZMYND11, ATP6V1A, CYP51A1, FN3K, COBL, ABL2, COA4, TM9SF2, PRDX4, STAT3, NAA50, CDCA5, DBNL, IRF2BP2, DIP2B, ITFG1, RAB23, LMAN1, YIF1A, PLEC, GPX8, MARCKSL1, PBXIP1, ZBTB38, EXT2, UFL1, TGFBI, HAUS1, DAG1, CIAO2A, ARF4, TPBG, DUT, MGST3, SPC25, PTGFRN, PSPH, MRPL35, M6PR, LRP8, HEXB, TMEM205, PRPS2, PITPNA, PARP1, KIAA2013, LXN, CGGBP1, SUN2, LDHA, P4HTM, CNOT7, TFAM, NCLN, SS18L1, NDUFA8, SYAP1, APP, SPAG1, SMOC1, DNAJC1, MAN1B1, TRMT6, NSUN2, XRN1, PCBP2, MRPS17, MTCL2, SH3GL1, KIF1B, DNMT1, WLS, ARRB2, WDR26, PLS3, AIP, PARP4, GNPAT, AKR1C1, TRAFD1, ARHGAP18, SLC20A2, PARP14, NCDN, CHMP4A, MRPL30, SCARB1, C11orf68, PHGDH, GOLPH3, CD58, MGAT2, DYNC1H1, CD99, SMIM11, CLIP2, ERBIN, LZTR1, SPOUT1, DPH6, ARHGEF2, LGMN, RREB1, PLD3, ABI1, ZNRF2, TYK2, ZFTRAF1, FAM114A2, GDA, ZNRD2, MTX1, MCM5, GUSB, SNX2, CTSC, TATDN3, IL18, PRKCSH, GSTK1, SLC39A9, TARBP2, EHD4, KDM2A, BPHL, VPS13C, IFI44, ITPR3, H2BC26, GANAB, FKBP9, PCSK9, RHOF, PTAR1, EIF4EBP2, HLTF, BPNT2, IPO9, MAZ, TAGLN, TOR1B, SCPEP1, SLC7A2, OXCT1, IGFBP7, BCAT2, SPCS2, ALDH1B1, HDDC2, RAB9A, DHRS7B, COL4A2, AACS, ATP11C, LSM2, DAXX, TMX3, GON7, NCOR2, GSTP1, DOHH, MET, MFF, PLCB3, EHD2, RBBP9, LDLR, PAX6, SEC61A1, SCAMP3, OAS1, HSPB8, EOGT, PRDX3, GET3, ABCC3, PTPRJ, PCDH7, HSD17B11, TDP1, CRBN, LEMD3, DNAJB4, SUMF1, STK38, MTG2, QSOX2, RANBP9, MKI67, GBA1, NEU1, TXNDC15, PHAF1, TWSG1, ZMYM2, AHSA1, CTPS2, CARS1, ACOT7, MORF4L2, P3H2, CTSA, PDIA6, SERPINH1, UMPS, UBE2C, NFAT5, ADISSP, SPC24, PGP, DHX8, COX19, SPRYD7, NDUFAF7, FSTL1, F11R, HARS1, BCR, IP6K1, SRPK2, PAK1IP1, COTL1, PXDN, MVK, CA9, MTX3, CD46, MRPL53, EPRS1, METTL17, SRPRA, PIGG, SFN, CNOT2, SCFD1, BTD, DDX17, HSPH1, MRPS18B, SLC35B2, FHL1, FKBP11, KLC2, POGLUT3, LRP1, PON2, SEH1L, SEC14L1, EBNA1BP2, RAB5A, MYL9, MMACHC, TBPL1, CHD1, H1-10, DDX60, LSM3, PFKFB3, ASNS, GBE1, CD44, STT3B, ERLIN1, GOLGA3, SCD, DDAH1, FAHD1, TBC1D2, GTF2E2, NDUFS3, EIF3M, HLA-B, TMEM256, DNAJB6, DLST, TRIM16, GLB1, UQCC2, SEC11A, AUH, RABL6, TMEM126B, MALSU1, MEAK7, FLAD1, YY1, MTRR, XPO5, LCLAT1, SLC30A1, CLU, PIN1, ERP29, GOLM1, PEPD, SEMA3B, ATG3, GALNT1, BUB1, TOMM6, CDC50A, SMG9, TMBIM6, NAGLU, FYTTD1, GPR180, NAPRT, MYDGF, STEAP3, LRPPRC, FLVCR1, PCCB, NT5C2, DHCR24, GPD2, NT5E, FAM107B, TRAPPC2L, UGGT1, TXNDC12, ACP2, COG8, SOAT1, LRR1, RFX5, VPS4B, MYO1E, GNPDA1, NEDD4, NRAS, NDUFAF1, GPR107, ELMOD2, CFL2, PFDN4, TSSC4, PHF3, CAMSAP2, NOM1, RBMXL1, UNC45A, CD63, PLOD2, GNG11, WIPF2, NRBP1, MLLT3, ATF1, MYH11, PPIL3, S100A14, HDAC4, ERLIN2, PIP4K2C, PRKAB1, ANO10, NUCB1, COL5A1, TPM1, FNDC3A, ENG, CHAMP1, TRMT11, PDCD2, MMS19, GALNT2, IL6ST, OSTC, POM121C, ERO1A, YAP1, BAG1, KIAA1217, KNL1, RPLP1, GADD45GIP1, MICU1, ZNF503, ATP13A1, WDR76, DDOST, FADS2, LPCAT4, NPM1, HSD17B7, IKBIP, ACSL1, TMEM43, MOV10, LRPAP1, PDIA5, MTA3, LRRFIP2, ZNF800, TRIM26, KIAA0319L, ARMCX2, MED28, UGT8, P3H4, PTEN, FAM234A, PIK3R2, IPO5, REPS1, MAP1B, BECN1, IDE, GSS, RAB11FIP1, PLOD1, SP100, ARMC8, MDH2, AGFG1, ZFYVE16, TRAM1, RTN4, XPNPEP1, ITPRIP, SCRN1, TXNL1, SELENOF, POLR1G, NARF, CAV1, PPP1CA, PGM3, HSPG2, ATP5F1D, TNPO1, TMPO, TEPSIN, DDAH2, SRPRB, ISOC1, SLC4A2, DCAF1, PPT1, NENF, SRP68, PPIC, MAN2B1, UQCRH, ATP6V1H, CDK6, UFM1, CCT3, BST2, ZC3H15, SLC25A40, AK4, SDCBP, CLPTM1L, HADHA, SSB, RIOK1, SLC1A5, TOMM7, SLC2A1, FAT1, GSTM4, ZC2HC1A, PTBP3, AXL, SEL1L, MAX, LPL, PDIA3, CISD2, SQSTM1, SNAP23, GNS, GEMIN6, HLA-A, ANXA11, FKBP2, TUSC1, COG1, BMP1, IGSF3, UBE4B, LAMC1, WDR47, TARS1, IFITM3, UBR7, MANF, DAD1, HTRA2, AP1B1, MAP7D2, GNPNAT1, PMS1, OMA1, ERAP1, ITPRID2, CUX1, CHID1, CRELD2, CTSB, MID1, ERGIC3, MAPK1, OTUD4, UBLCP1, ZCCHC10, ZNF24, DLD, TRMT10A, DNAJC10, PTPRF, SFXN1, DNAJB12, ORC1, TTPAL, HIRIP3, B4GALT1, TOR3A, STX6, VCL, TESC, MEMO1, AGRN, UAP1, CDKAL1, CACNA2D1, CKAP4, COX20, SMN1, PRPF38B, CNPY4, DARS2, PPP4R3B, NHLRC2, CRABP2, IFI35, NUP85, VPS37A, SUMF2, PRAF2, GOLIM4, EMC7, NFATC2IP, PLA2G15, CACUL1, CIT, ITGA6, AMIGO2, PTBP2, P4HA1, CMTR1, MAP7, RMDN3, DEGS1, MBD2, AGO2, CDK4, KIFC3, SIL1, ERP44, DIDO1, TOM1, HSDL1, GATAD2A, GOLM2, NAP1L1, MTDH, MTX2, TMA7

Column: 41467_2018_6188_MOESM11_ESM.xlsx-Sheet_1-Gene
Caption: and analyzed the data for negatively affected proteins, i.e. potential TRAP clients (Supplementary Data **8**)  Supplementary Data 8
Genes (260): SERPINE2, DDB2, PLEC, PIP4P1, NCOA7, LAMA2, TAPBP, PRKCA, SPTAN1, PPAT, ATP1A2, TRIM24, PPP2R5C, SYNM, PODN, SDCBP, IMP4, NFKBIB, TTC8, SLC9A6, CHRM2, MRPL34, SYNPO2, ABLIM3, DCAF8, FCF1, HSPG2, CAND2, MEA1, UBR7, AGPAT5, MICALL2, HEG1, ZFTRAF1, HLA-B, MICAL3, EXOSC2, LETMD1, LMBRD2, NAT1, GCAT, ERC2, ATP13A3, GAMT, STARD13, TTC39B, PARD3, CAPS, F3, PRR14, UBAP2L, TBC1D7, PIK3C3, MOB3A, FER, GNB1L, STX17, URI1, GSTM4, CDA, ABHD14B, ARMCX6, C19orf12, CSTA, HSPB8, RSAD1, CREG1, MAP3K20, MAP2K6, SYNJ1, IKBKG, PEDS1, PPP2R2D, RNASEH2B, SIKE1, NOC4L, APLF, PMM1, HDDC2, NMRK1, TMED1, C1GALT1, MTRR, MTMR12, MAGI1, CHPF2, DNAJB2, NSMCE1, DBN1, IFT27, EXT2, IFT74, CDIPT, SULF1, PHKG2, SNF8, NLRX1, CAVIN2, JPH2, PDE1C, VMA12, LDAF1, PRMT7, LIMCH1, CES2, TWSG1, NUB1, GSKIP, GFM1, HEATR3, LSM3, MYH11, SEC31A, LYRM1, NEO1, KBTBD8, PLA2G4A, PI4K2B, TSPAN10, HSDL1, TENM3, CFAP298, PDCL, OCIAD2, ENG, BCR, GTF2H4, PUM2, CDH13, PTS, HSPA12A, TAB2, SLC9D1, LDLRAP1, RNF7, ARHGAP22, ABHD4, TYMS, GPC6, CDKN1A, ACSS3, RPP25L, FBXO44, TSEN15, CARMIL1, SLC7A14, SARS2, SLC38A10, IP6K1, DMAC1, RNF181, BACH1, TUSC3, ABITRAM, RBM26, IPO11, PHF6, CWC22, SLC75A1, PMF1, NLE1, ITSN2, CDYL, SIRT5, SNX29, CYBC1, MAPK7, TXNDC15, CTDP1, GCC1, TBC1D8B, RASA2, CTBS, PCDH17, PLA2G4C, RMC1, TPST2, FLII, CPNE7, KATNB1, CCND1, FGF2, PLA2G15, AFDN, KANK1, KDM2A, IQCN, KCTD9, WIPF2, EIF5A2, SYF2, ZNF780B, TMEM39A, AP1B1, EFNB2, STARD7, TMEM14C, UCKL1, RFC1, SEMA7A, GOLPH3L, WDR33, SLC2A10, SLC67A1, MTHFS, KCNJ2, ASPA, DNAJC5, SLC44A2, ARMC10, FGGY, TRAPPC9, NHERF2, FAM20B, MACF1, ITPRID2, FDX2, CALD1, JCAD, NDUFAF3, ATP2A3, UTP20, IRS2, RNASET2, HEATR6, CEP41, NOMO1, SERGEF, SEC14L2, RIOX1, MED14, AFTPH, RPTOR, CAMK2A, TNFRSF11B, DNM2, TPM4, PALS1, PIGG, SLC25A40, FBXO9, DST, PAPSS2, POLR1B, SGMS2, IRAK1, HARS2, CAPN7, UBP1, PEX13, TSC22D3, BRAP, IFT80, ADAM12, IRF3, LOXL2, MED17, ARID4B, CHST14, SGPP1

Column: 41467_2018_Article_6188.nxml--Gene_name
Caption: Primary structures of signal peptides of possible TRAP clients and non-TRAP clientsSIl1CALRHSP90B1HYOU1PPIBmut-PPIBTMED5mut-TMED5
Genes (5): HYOU1, PPIB, TMED5, HSP90B1, CALR

Column: 41467_2018_6188_MOESM8_ESM.xlsx-Sheet_1-Unnamed_1
Caption: proteins (mean value with standard deviation, n = 3) were quantitatively characterized by MS, **5**  Supplementary Data 5
Genes (172): CMTR1, PTBP3, STK11IP, SP100, GFM1, PRDX3, PARP14, MEAK7, CNPY4, BCAT2, BCR, TMEM205, CCNB1, BCL2L13, NUDT15, TMSB10, SCRN1, CDK6, PAPOLA, MVP, TBC1D13, COL4A2, MVK, MTA3, LZTR1, TSR1, EGFR, ZFYVE21, LNPEP, MMACHC, TMEM223, MRPL35, PALS1, ZNF800, YAP1, TMED5, FN1, UMPS, TWSG1, GTF2E2, ADAM10, ADPGK, CTPS2, DDAH1, TRAM1, STAT3, NEU1, ZFYVE16, WNT5A, ANO10, OTUD4, MUC1, NHSL3, CACUL1, IGF1R, SPRYD7, TMBIM6, ERBIN, CCN1, GPR107, RABL6, EDC3, DLST, ZNRD2, MAGT1, LRR1, COMMD1, SEL1L, BRIX1, SLC39A10, OMA1, PRKAB1, ANXA3, LACTB, DLGAP4, IL18, AGO2, ACP2, PAK1IP1, DGUOK, CD63, MYL9, STT3B, SPOUT1, TEFM, FGF2, EBNA1BP2, NAGLU, SOAT1, PCGF1, GSS, AQR, GET3, SLC4A2, CRBN, GUSB, DAD1, SLC2A1, HSD17B7, LPCAT4, PEA15, CIC, DCP1A, LGALS3BP, SPCS2, MTG2, PARP4, NFAT5, PPIC, DPH6, KIAA1217, ARHGAP18, ABRAXAS1, VCL, PBXIP1, PEAK1, DEGS1, TPM1, NUP88, ANTXR1, DNAJB4, SYNPO, IFI35, RNPEP, TNS3, CD2AP, PLEC, SNAP23, TAGLN, DIP2B, ABI1, NCLN, FNTB, WIPF2, TGFBI, MAPK1, CFL2, TOM1, LMAN2, PTAR1, FLAD1, WDR11, NCEH1, SEMA3B, HM13, TRAPPC2L, WLS, AUH, NENF, GLS, GLT8D1, RREB1, MTPN, TUSC3, METTL1, PHAF1, PPP4R3B, MAT2B, LSM2, NRBP1, NFATC2IP, KDM2A, ITPRIP, SLC35B2, TPP1, MOSPD2, ITGAV, ZFTRAF1, SMG9, TMEM256, CREG1, DDOST

Column: 41467_2018_6188_MOESM12_ESM.xlsx-Sheet_1-Gene
Caption: respective translocons in their native ER membranes27. Here, we quantitatively characterized a total of 5,**9**  Supplementary Data 9
Genes (38): KCTD12, LPIN1, ANTXR2, MMGT1, ABCA1, HMGN1, DCLK1, KHDRBS3, TRIM4, MEPCE, BAD, EPN2, CYP51A1, HERC2, TRAK1, TTYH3, WIPF1, HTATIP2, APLP2, SLIT3, ECHDC1, GABPA, MRPL44, CCDC88A, THBS2, CDKN2C, VEZF1, EHD3, PPIP5K2, ATG12, ALDH1A3, HAUS6, HPS5, TTC28, TBL3, TMEM120A, FABP5, HABP4

Column: 41467_2018_6188_MOESM9_ESM.xlsx-Sheet_1-Unnamed_1
Caption: After TRAP depletion, 7**6**  Supplementary Data 6
Genes (73): EYA3, RBMXL1, SRPRB, CAMSAP2, MORF4L2, DIDO1, DDAH2, MAP7, PPIL3, DAGLB, ARMCX2, CYP51A1, FMR1, ATF1, WNK1, FLVCR1, TBPL1, ROCK2, ATP5F1D, RAB11FIP1, VPS4B, TFAM, ELMOD2, GON7, PLCB3, SEC23B, LMNB2, THUMPD1, LAGE3, SRPRA, M6PR, GATAD2A, GDA, POLR1G, CRIP2, ATXN2L, MID1, C19orf47, XRN1, PUM2, UAP1, H1-4, TMPO, KNL1, AKAP12, TMEM126B, PITPNA, GNPNAT1, IDE, UNC45A, OCRL, GRB2, NAPG, LCLAT1, MPHOSPH8, ACBD3, PSIP1, ACSL1, PEG10, POM121C, AKR1C1, METTL17, HLTF, LDAH, SEC24A, SYAP1, MFF, MLLT3, MKI67, DCAF1, BASP1, FNDC3A, DUT

Column: 41467_2018_6188_MOESM7_ESM.xlsx-Sheet_1-Unnamed_1
Caption: false discovery rate-adjusted p-value revealed that Sec61α depletion significantly affected the steady-state levels of 82**4**  Supplementary Data 4
Genes (326): MMS19, S100A14, FTL, TP53RK, TLN2, IFIT5, BUD23, CRIP1, CAMSAP2, MYL12B, COXFA4, PIP4K2C, ATP6V1E1, SAMD9, CORO1C, STXBP1, GOLPH3, PGP, CNOT7, GLTP, UQCC2, UFL1, NCDN, REPS1, YWHAZ, CCDC90B, HIRIP3, TJP2, ARF4, WDR26, COG8, ATG3, SEH1L, SCAMP3, MAP2K3, ZC3H15, CUTA, CIAO2A, AGPS, SDCBP, JMJD6, PTPMT1, ATP6V0A1, TRIM26, SMIM11, VPS37B, SRP54, PHGDH, RBM19, L2HGDH, CAV2, DNAJB4, TTPAL, PIN1, HSPH1, UQCRH, CRABP2, UBR1, DOHH, SLC43A3, ZNRF2, DHX33, DHCR24, CDKN2AIP, IPO4, SRPK2, SLC27A2, HARS1, MALSU1, SQSTM1, HDGFL2, MTX2, NPM1, IPO9, UBE2O, COBL, ELP1, MYO1E, IPO5, ACOT7, RANBP6, STK38, TRAFD1, SFN, LYPLA1, ADISSP, ERC1, EIF3F, RMDN3, PARP1, BAG3, EIF2AK2, NME3, STOM, VPS37A, LSM3, WDR76, OSTC, RIOK1, SNX2, VPS4B, NSUN2, ARRB2, TRIM16, GET4, RHOB, NAPRT, ATP6V1H, LRPPRC, CCT3, GSTM4, RAB10, BCKDHB, ARMC8, METTL16, CCDC12, AAMP, MCMBP, PPP1R12A, CDK16, USE1, RHOF, GADD45GIP1, MSH6, C8orf82, MGST3, HADHA, GOLGA3, C11orf68, BAG1, SH3GL1, WDR47, AIP, GSTK1, HSPB8, SQLE, GNPAT, PHIP, DMAC1, PRXL2A, SYNPO, SRP68, UBR7, ATP6V1A, DAB2, ATP5F1B, KIF2A, UBE4A, IDE, TUBB6, NT5C2, MTHFD1L, HSD17B11, NEDD4, SLC25A12, ITGA1, TRMT6, GOLGA4, MYCBP2, RAB9A, PPP2R5D, PRPF38B, SKP1, ERCC3, GDA, RAB23, CHD1, PEG10, DHRS7B, MCM7, DDX17, SH3GL2, TSSC4, CDK4, ATXN10, NUCKS1, FERMT2, MCM5, MTX3, DNAJB6, AARS1, ADK, SURF4, OAS1, UNC13D, PTMA, XRN1, GNPNAT1, TNPO1, KPNA3, GID8, NEK7, HAUS1, ARHGEF2, MTRR, EPRS1, EHD4, SPAG1, GRB2, CNOT2, MID1, AP1B1, CAMK2G, PRPF6, TXNL1, NOM1, LXN, MICU1, MTX1, RP2, EYA3, TNS3, COTL1, PTBP2, FYTTD1, CTBP1, SPC24, GON7, PCBD1, CISD2, POLR2H, MAP1B, XPNPEP1, TBC1D2, PSPH, VPS33A, CDC16, ARHGDIA, UTRN, OXCT1, ATXN2L, TDP1, NUP85, ORC1, SCFD1, HSBP1, CCDC22, HSPA1A, CCDC137, DDRGK1, MRPS21, CWC15, RBBP9, NAPA, CARS2, GSTP1, FN3K, TUBB8, CIT, RANBP9, RPLP1, ISOC1, CYP51A1, DDX56, EEF1D, HLTF, SUGP1, RXRB, PFN2, PPP1CA, DYNC1H1, NAP1L1, DLD, VPS13C, DHRS7, ANP32B, ARFGEF2, SLC1A5, SRPRB, HADH, FNBP1, RAB1B, TOMM7, ASNS, PTGES, KIF23, CARS1, THUMPD1, THOC6, MEMO1, SSB, TARS1, PLS3, TOMM6, EIF3M, DHX8, PRAF2, PGM3, PAXBP1, MAP7D2, RACGAP1, HEXIM1, EHD2, TRMT11, MBD2, SMN1, UFM1, GPD2, GPX1, CAV1, KLC2, GNPDA1, ROCK1, GCDH, HSP90AB1, SPC25, RTN4, ALDH1B1, NAGK, GBE1, BNIP2, PTEN, XPO5, PSAT1, MYO1C, FAHD1, COX7A2L, ALG5, ANXA11, NDUFAF7, MDH2, VPS26C, AHSA1, LRRFIP2, SND1, DPF2
